Paper: PMC12811217
Source: Rummagene, which extracts columns of genes from supplementary tables. Genes are given as human symbols even where the study used another organism, and not in the table's order.

Column: IJC-158-1588-s001.pdf-1-ATM
Genes (6): MSH2, EPCAM, PALB2, TP53, BRCA2, RAD50

Column: IJC-158-1588-s001.pdf-1-APC
Genes (5): PIK3CA, ABRAXAS1, XRCC2, MSH6, BRIP1

Column: IJC-158-1588-s001.pdf-1-BRCA1
Genes (5): CHEK2, NBN, PTEN, MRE11, STK11

Column: IJC-158-1588-s001.pdf-2-ABL1
Genes (57): IKZF1, EXT1, WAS, MDM2, SRC, PIK3CD, FZR1, JAK3, ADGRL3, FGFR3, RNASEL, SMARCB1, KIT, RALGDS, CHEK2, TSC1, EML4, TCF7L2, CDK6, THBS1, MYB, ERCC4, PTEN, BCL11A, PDGFRB, MAGEA1, CYLD, BMPR1A, DDR2, NUP214, ARID2, FANCF, SETD2, PPARG, IDH1, BCL9, MAP3K7, NOTCH4, FLT4, NBN, IRS2, GNAQ, CREBBP, MSH2, PAX7, PLCG1, TOP1, AURKA, AKT1, EPHB6, HIF1A, TAF1, XRCC2, CDH1, CBL, RUNX1T1, NFKB1

Column: IJC-158-1588-s001.pdf-2-ABL2
Genes (57): KMT2C, CYP2C19, FANCG, GNAS, PLEKHG5, BCL11B, TSC2, RARA, ITGA10, BRAF, ARNT, JUN, AURKB, EP300, PAX8, RNF2, CRKL, MAPK1, MYC, DEK, IDH2, KLF6, PPP2R1A, TIMP3, MDM4, NCOA1, PER1, PIK3CG, SAMD9, NUP98, AKT2, SSX1, IL2, SF3B1, NFKB2, TP53, FN1, ERCC5, ZNF384, HLF, SMO, CCND1, EXT2, BCR, LPP, CIC, MSH6, PTGS2, NPM1, CDK8, TCL1A, ERBB2, NSD2, FGFR4, CDH11, G6PD, TAF1L

Column: IJC-158-1588-s001.pdf-2-ACVR2A
Genes (58): CCND2, BIRC2, PAK3, AKT3, NIN, CYP2D6, EZH2, ERBB3, PTPN11, MAPK8, CKS1B, PML, ZNF521, CDH2, BRIP1, ITGA9, MTOR, TLR4, SGK1, STK11, MLLT10, RNF213, WRN, AURKC, SBDS, ADGRA2, MYCL, IL21R, PRDM1, EP400, MALT1, IGF1R, FOXL2, TSHR, TAL1, HOOK3, TET1, DICER1, ERG, SMUG1, BCL2, MEN1, NRAS, RB1, TPR, CDKN2A, PGAP3, OPRK1, FH, KAT6A, PIK3R1, NCOA2, PBRM1, LRP1B, CRTC1, GATA1, BRD3, ASXL1

Column: IJC-158-1588-s001.pdf-2-ADAMTS20
Genes (57): RECQL4, WT1, SDHA, PBX1, ITGB2, PRKAR1A, HRAS, PALB2, DNMT3A, CMPK1, TET2, UBR5, ESR1, LTF, MYCN, FLCN, MET, ATF1, AXL, TLX1, KRAS, STK36, ALK, SH2D1A, ERBB4, MTR, PHOX2B, NSD1, TRIM24, DAXX, NKX2-1, IGF2, GRM8, CSF1R, CCNE1, BTK, CDKN2B, GATA2, PMS1, MMP2, PTPRD, CDH20, BCL2L1, KAT6B, MARK1, EPHA3, NCOA4, ROS1, BIRC3, FAS, AMER1, MAML2, IL6ST, FOXO1, SOCS1, TBX22, PIK3R2

Column: IJC-158-1588-s001.pdf-2-AFF1
Genes (55): FBXW7, MITF, CD79A, CSMD3, PDE4DIP, PIK3C2B, MN1, DCC, ETS1, TFE3, CDH5, APC, XPA, IGF2R, SDHB, DPYD, BUB1B, PRKDC, MTRR, LTK, GATA3, EPHA7, TRIM33, FANCA, PARP1, FOXO3, PMS2, TCF12, GUCY1A2, RPS6KA2, ERCC1, NLRP1, BIRC5, TNFAIP3, MYD88, PIM1, UGT1A1, SMAD2, SUFU, BCL2L2, ADGRB3, MARK4, PTPRT, IL7R, COL1A1, NF1, HSP90AA1, ITGB3, KDM5C, ATM, REL, MAP2K1, LAMP1, NTRK1, CDKN2C

Column: IJC-158-1588-s001.pdf-2-AFF3
Genes (56): SDHC, BCL3, XPC, PAX3, BLM, ETV1, SYK, CDK12, MPL, RRM1, SMAD4, TCF3, ING4, KDM6A, NF2, ERCC2, BAP1, TGFBR2, HSP90AB1, IKBKB, MUC1, CD79B, MLH1, NOTCH1, MYH11, CTNNA1, GDNF, USP9X, LCK, NTRK3, HCAR1, AR, RET, FOXP1, CRBN, MBD1, PDGFB, DDB2, POT1, PSIP1, MAF, MAP2K2, JAK1, CEBPA, TRIP11, ATR, PKHD1, EPHB1, FGFR1, DST, FLT1, TNFRSF14, FANCC, SOX11, PIK3CA, CARD11

Column: IJC-158-1588-s001.pdf-2-AKAP9
Genes (56): EPHB4, MRE11, KMT2A, GNA11, CTNNB1, NUMA1, PLAG1, ARID1A, BLNK, ATRX, EGFR, PDGFRA, FOXP4, MAFB, SOX2, SYNE1, RUNX1, CDK4, FGFR2, MYH9, ERCC3, RAF1, PAX5, NFE2L2, BCL6, CHEK1, DDIT3, XPO1, TCF7L1, CREB1, MCL1, PTCH1, SEPTIN9, FLT3, SMARCA4, KNL1, JAK2, BCL10, RHOH, PIK3CB, IRF4, TNK2, CDC73, VHL, MUTYH, TGM7, NOTCH2, TRRAP, LIFR, MAP2K4, CILK1, FANCD2, IKBKE, ETV4, POU5F1, KEAP1
